Paper: PMC3044223
Gene lists read by software from the paper's tables and supplementary files (Rummagene). Names were converted to human gene symbols, whatever the organism studied; row order is not kept.

Column: 604_2010_Article_513.nxml--PFCA
Caption: determinations of PFCAs were carried out in concentration range from 0.025 to 0.5 mg L−**1**  Values of retention time, regression equations, correlation coefficients for linear calibration plots, and limits of detection obtained for examined PFCAs in reversed-phase HPLC determination with fluorescence detection employing derivatization with 3-BrAC (without additional preconcentration)C2C3C4C5C6C7C8C9C10C11C12
Genes (8): C6 C7 C12orf57 C5 C9 C3 C4A C2
